Paper: PMC6718426
Source: Rummagene, which extracts columns of genes from supplementary tables. Genes are given as human symbols even where the study used another organism, and not in the table's order.

Column: 41467_2019_11862_MOESM11_ESM.xlsx-Figure_3E-Unnamed_0; 41467_2019_11862_MOESM11_ESM.xlsx-Figure_3E-Gene_stable_ID
Caption: Source Data
Genes (21): ATAD5, CENPK, CKS2, DCAF12, DCTN3, ERCC6L, KIF24, MAD2L1, NUDT2, PARPBP, PRIM1, RAD51AP1, RHOT1, RPP25L, SIGMAR1, SUZ12, TMEM106C, UBAP1, UBAP2, UBE2R2, UTP6

Column: 41467_2019_11862_MOESM6_ESM.xlsx-MOC_DSS_1_vs_0-Unnamed_14
Caption: aberrations as another genetic mechanism of progression. Data for over 250 cases (22 benign, **3**)  Supplementary Data 3
Genes (30): ABL1, BRD3, CBFB, CD274, CDH11, COX6C, DAXX, ETV6, FANCC, FANCG, FHIT, FNBP1, GNAQ, HERPUD1, IL21R, JAK2, MLLT3, NFIB, NOTCH1, NR4A3, NUP214, OMD, PAX5, RALGDS, SET, SH3GL1, SYK, TAL2, TSC1, XPA

Column: 41467_2019_11862_MOESM6_ESM.xlsx-Source_data_MOC_DSS1_vs_0_stg1-Unnamed_13
Caption: aberrations as another genetic mechanism of progression. Data for over 250 cases (22 benign, **3**)  Supplementary Data 3
Genes (5): CD274, FANCG, GNAQ, PAX5, XPA

Column: 41467_2019_11862_MOESM6_ESM.xlsx-MOC_DSS_1_vs_0_stg3_4-Unnamed_13
Caption: aberrations as another genetic mechanism of progression. Data for over 250 cases (22 benign, **3**)  Supplementary Data 3
Genes (14): BRAF, EZH2, GPHN, KMT2C, MLLT3, NFIB, NOTCH1, NR4A3, NUP214, PAX5, SMO, SYK, TAL2, XPA

Column: 41467_2019_11862_MOESM6_ESM.xlsx-MOC_vs_BDL-Unnamed_14
Caption: aberrations as another genetic mechanism of progression. Data for over 250 cases (22 benign, **3**)  Supplementary Data 3
Genes (45): ABL1, BCR, BRD3, BRD4, CD274, CHEK2, CLTCL1, COX6C, EP300, EWSR1, EXT1, FNBP1, FSTL3, GAS7, GNA11, GNAS, JAK2, MAP2K4, MLLT1, MLLT3, MN1, MRTFA, MYC, MYH9, NDRG1, NF2, NFIB, NOTCH1, NUP214, PDGFB, PER1, PPP2R1A, RALGDS, SET, SH3GL1, SMARCB1, SS18L1, SYK, TP53, TSC1, TSC2, USP6, XPA, YWHAE, ZNF331

Column: 41467_2019_11862_MOESM6_ESM.xlsx-BDL_vs_G1-Unnamed_14
Caption: aberrations as another genetic mechanism of progression. Data for over 250 cases (22 benign, **3**)  Supplementary Data 3
Genes (10): CD274, GAS7, JAK2, MAP2K4, MLLT3, NFIB, PPP2R1A, USP6, YWHAE, ZNF331

Column: 41467_2019_11862_MOESM6_ESM.xlsx-MOC_G1_v_G3-Unnamed_14
Caption: aberrations as another genetic mechanism of progression. Data for over 250 cases (22 benign, **3**)  Supplementary Data 3
Genes (38): AKT2, ALK, ASXL1, BCL11A, CBFA2T3, CDH11, CIC, COX6C, CREB3L1, DDB2, ERCC4, EXT1, FGFR3, FHIT, GNAQ, HERPUD1, JAK1, JUN, KDM5C, MAF, MAML2, MLF1, MLLT1, MPL, MUTYH, MYC, MYCL, NDRG1, NFKB2, NOTCH2, NSD2, PHOX2B, PIK3CA, PRDM16, SH3GL1, SOX2, SSX2, SUFU

Column: 41467_2019_11862_MOESM6_ESM.xlsx-MOC_G2_v_G3-Unnamed_13
Caption: aberrations as another genetic mechanism of progression. Data for over 250 cases (22 benign, **3**)  Supplementary Data 3
Genes (10): JAK1, JUN, LCK, MPL, MUTYH, MYCL, NDRG1, SFPQ, TAL1, THRAP3

Column: 41467_2019_11862_MOESM5_ESM.xlsx-MOC_Supp_Table_SS_Gene_List-Sureselect_gene_list_summary
Caption: putative precursors, and undertook extensive pathological and clinical review to define a cohort of **2**  Supplementary Data 2
Genes (481): A2ML1, AAMP, ABCA13, ABCA4, ABCC1, ABCD1, ABTB3, ACAN, ADAM29, ADAMTS9, ADCY7, ADGRF1, ADGRG1, ADGRG2, ADGRL3, ADRA1B, AGO2, AIFM1, AKAP11, AKT1, AKT2, ALDH3B1, ALPK2, AMOT, ANK1, ANKRD30BL, ANKS1A, AP3B2, APC, APLP1, APLP2, ARAF, ARAP1, ARHGAP35, ARID1A, ARID1B, ARID5B, ASXL3, ATG2A, ATL2, ATM, ATP2B3, ATP6V1B1, ATRN, ATXN7, AXIN1, AXIN2, BCL11A, BCOR, BIRC6, BLTP2, BMP2K, BOC, BPTF, BRAF, BRD4, BRWD3, CACNA1I, CADPS, CAPS2, CARD11, CATSPERB, CBFA2T3, CCDC175, CCDC180, CCDC80, CCDC81, CCDC88C, CD248, CD300LB, CDC27, CDH1, CDH10, CDH18, CDH9, CDHR3, CDK4, CDKN2A, CDSN, CELSR1, CENPC, CHCHD7, CHD3, CHKA, CLCN5, CLEC2L, CLSTN2, CMYA5, CNTN2, CNTN6, CNTNAP3, COL22A1, CPZ, CRAMP1, CROCC, CRYBG3, CSMD3, CTAGE4, CTCF, CTCFL, CTNNB1, CTNND1, CUL1, CYP26C1, CYP4F11, DACT3, DCHS2, DCLK1, DEAF1, DENND4B, DMRT1, DNAH10, DNAH14, DNAH2, DNAH3, DNAJC6, DOCK5, DST, E2F4, EGFR, EGR3, EHD3, EIF1AX, EIF4A2, ELF3, ELSPBP1, ENOSF1, ERBB3, ERBB4, ERC2, EXPH5, FAM114A2, FAM120B, FAM8A1, FASN, FAT4, FBXL17, FBXO46, FBXW7, FCGBP, FGD6, FGFR2, FHOD3, FIGN, FLCN, FLG2, FLNA, FLNC, FLRT2, FMNL3, FOXC1, FOXD2, FOXD4L1, FOXO1, FREM2, FRMD4B, GAGE12J, GALC, GALNT17, GANC, GATA3, GCHFR, GCN1, GFRA4, GGTLC2, GGTLC3, GLCCI1, GNAS, GOLGA6L2, GPATCH2, GPR45, GREB1, GRIA1, GRIA2, GRID2, GRIK3, GRIN2D, GRIN3B, GRK6, GRM4, GSAP, GTF3C5, GTPBP3, GXYLT2, GYG2, HAS1, HDAC10, HDAC5, HECA, HECW1, HELQ, HIPK2, HLA-E, HMCN1, HMCN2, HR, HRAS, HSPG2, HTR5A, HYDIN, IGSF1, IL16, IL17D, INF2, INPP4B, INSL3, IRAK1, IRF2BPL, IRF5, ITGAM, ITGAV, JPH3, KCNAB2, KCNV1, KDM1A, KDM6A, KIF1A, KIF26A, KIF7, KIT, KLF5, KLHL24, KLHL29, KLHL34, KLHL40, KMT2A, KMT2C, KRABD3, KRAS, KRT18, KRT38, KRT7, KRT82, L1CAM, LAMC3, LIG4, LINGO1, LOC102724197, LOXHD1, LOXL3, LPA, LPIN1, LRBA, LRRK2, LRRN1, MACF1, MAGIX, MAP3K1, MAP3K21, MAPK8, MATN2, MCF2L2, MECP2, MED1, MED12, MEF2C, MET, MITF, MLH1, MLXIPL, MMP17, MON1A, MROH2A, MSH2, MSH3, MSH6, MSL2, MTCL1, MUC5B, MYCBP2, MYH14, MYH7, MYO15A, MYO18B, MYO7B, MYT1, NBPF1, NCKAP5, NEB, NEFM, NEU1, NEXMIF, NFE2L2, NKX1-1, NOTCH1, NPIPB15, NPTX2, NRAS, NRG2, NSD1, NSD2, NUDT16L1, NXPE2, OBI1, OR2T8, OR7D4, OVGP1, PALB2, PAN2, PARD6B, PCDH15, PCDHAC1, PCDHB15, PDE3A, PDE4A, PDIA3, PHACTR2, PHACTR3, PHC3, PHKA2, PIAS4, PIEZO1, PIK3CA, PIK3R1, PJA2, PKD1L2, PKD2, PKP1, PLCE1, PLEKHG2, PLEKHG4, PLEKHG4B, PLXNA1, PMS1, PMS2, POLRMT, POU4F1, PPP1R3A, PPP2R1A, PPP6R2, PRB3, PRKACA, PRPF38B, PRR16, PRSS3, PRUNE2, PSTPIP1, PTEN, PTPN13, PTPRS, PTPRZ1, RAB32, RADIL, RAX, RBBP7, RBL1, RBM33, RBP3, REG4, RERE, RETSAT, RIF1, RNF31, RNF40, RNF43, RNPC3, ROS1, RP1L1, RPRD2, RREB1, RUNX2, RYR1, SBF1, SBSN, SCN10A, SCN1A, SCN5A, SEC16A, SEPTIN9, SETD2, SETX, SFRP5, SGSM1, SHANK1, SLAIN1, SLC12A2, SLC17A4, SLC17A6, SLC39A14, SLC6A18, SLC71A1, SLC9A3, SLIT3, SMAD2, SMAD4, SMARCE1, SMTNL2, SNX2, SON, SORCS1, SPAG17, SPATA31A3, SPEG, SPEN, SPHK2, SPHKAP, SPOP, SPTA1, SPTBN5, SRFBP1, SRRM2, ST6GALNAC1, STAR, STARD9, STK11, STK39, STX8, SUCO, SVEP1, SYCP2, SYNJ2, SYT1, SYT14, SYT9, TACC2, TAF1, TAF4, TBC1D3B, TBC1D9B, TCF7L2, TECTA, TENM2, TENT4A, TET1, TG, TGFBR1, TGFBR2, TGM6, THBS2, THEMIS, THEMIS2, TICAM2, TKTL2, TLL1, TMED7, TMED7-TICAM2, TMEM132C, TMEM255B, TMPRSS7, TNIK, TP53, TPRN, TRIM65, TRIO, TSC2, TSC22D1, TSNAX, TSPOAP1, TTF1, UBR3, UBR4, UMOD, UNC5D, UNC80, USH1G, USH2A, USP17L18, USP34, USP5, UTS2R, VCAN, VIRMA, VPS13A, VPS13B, WDR6, WDR81, XKR4, YY1, ZBTB41, ZDHHC1, ZFHX3, ZFHX4, ZIM2, ZNF223, ZNF276, ZNF407, ZNF43, ZNF469, ZNF592, ZNF608, ZNF816
